Source: Rummagene, which extracts columns of genes from supplementary tables. Genes are given as human symbols even where the study used another organism, and not in the table's order.

Genes (14): ADGRL4, CYYR1, PLCB1, FABP4, CDH5, DACH1, MCF2L, CCDC85A, MEOX2, NAV3, ABLIM3, CAV1, FLT1, USHBP1
Column: 41421_2019_95_MOESM3_ESM.xlsx-Table_S2_Group_biomarkers_Graph-Cluster_1
Caption: and a small fraction of macrophages (Fig. 7a; Supplementary Fig. S14a, and Supplementary Table **S2**)  Supplementary Table S2

Genes (15): DACH1, KIAA1217, SHANK3, PTPRB, CCDC85A, PRKCH, FLT1, ADGRL4, MCF2L, ITPKB, MGLL, CYYR1, PLCB1, ABLIM3, ADGRF5
Column: 41421_2019_95_MOESM3_ESM.xlsx-Table_S2_Group_biomarkers_Graph-Cluster_2
Caption: and a small fraction of macrophages (Fig. 7a; Supplementary Fig. S14a, and Supplementary Table **S2**)  Supplementary Table S2

Genes (15): NEGR1, ITGBL1, NAALADL2, BNC2, ALDH1A1, SLIT3, PDGFRA, FBLN1, DCN, GPM6B, SVEP1, PCDH9, NOX4, BMPER, ARHGAP24
Column: 41421_2019_95_MOESM3_ESM.xlsx-Table_S2_Group_biomarkers_Graph-Cluster_3
Caption: and a small fraction of macrophages (Fig. 7a; Supplementary Fig. S14a, and Supplementary Table **S2**)  Supplementary Table S2

Genes (10): KCNN2, PALLD, RBM24, ESR1, ESRRB, KCNJ3, KCND2, RBM20, MYOCD, KCNG2
Column: 41421_2019_95_MOESM3_ESM.xlsx-Table_S2_Group_biomarkers_Graph-Cluster_4
Caption: and a small fraction of macrophages (Fig. 7a; Supplementary Fig. S14a, and Supplementary Table **S2**)  Supplementary Table S2

Genes (14): LY86, PLD4, POU2F2, F13A1, PIK3AP1, TBXAS1, PRKCB, EPSTI1, CSF1R, MS4A7, HCK, ADGRE1, DOCK2, RBM47
Column: 41421_2019_95_MOESM3_ESM.xlsx-Table_S2_Group_biomarkers_Graph-Cluster_5
Caption: and a small fraction of macrophages (Fig. 7a; Supplementary Fig. S14a, and Supplementary Table **S2**)  Supplementary Table S2

Genes (14): COL8A1, RBMS3, ITGBL1, HTRA3, TNXB, TENM3, KCNT2, BICC1, SOX5, C1QTNF7, PCDH9, EBF2, DCN, GPC6
Column: 41421_2019_95_MOESM3_ESM.xlsx-Table_S2_Group_biomarkers_Graph-Cluster_6
Caption: and a small fraction of macrophages (Fig. 7a; Supplementary Fig. S14a, and Supplementary Table **S2**)  Supplementary Table S2

Genes (15): IL34, NTM, NRXN1, ANO1, MDGA2, OPCML, TRPC3, PDE8B, EGFLAM, STEAP4, NOTCH3, RERG, LIN7A, LRFN2, KCNJ8
Column: 41421_2019_95_MOESM3_ESM.xlsx-Table_S2_Group_biomarkers_Graph-Cluster_7
Caption: and a small fraction of macrophages (Fig. 7a; Supplementary Fig. S14a, and Supplementary Table **S2**)  Supplementary Table S2

Genes (10): LRRC2, TMEM117, GIPC2, ITGB6, PDE1C, PPARA, FSTL4, OSBP2, TECRL, BAIAP2L1
Column: 41421_2019_95_MOESM3_ESM.xlsx-Table_S2_Group_biomarkers_Graph-Cluster_8
Caption: and a small fraction of macrophages (Fig. 7a; Supplementary Fig. S14a, and Supplementary Table **S2**)  Supplementary Table S2

Genes (15): LPAR1, ADGRD1, AHNAK2, PI16, C1QTNF7, MFAP5, AXL, PTGIS, FSTL1, VCAN, FOXP2, LSP1, SDK1, GFPT2, POSTN
Column: 41421_2019_95_MOESM3_ESM.xlsx-Table_S2_Group_biomarkers_Graph-Cluster_9
Caption: and a small fraction of macrophages (Fig. 7a; Supplementary Fig. S14a, and Supplementary Table **S2**)  Supplementary Table S2

Genes (13): PALLD, PDE4DIP, OBSCN, FHL2, FHOD3, ACTN2, RBM20, RYR2, ESR1, CPEB3, TNNT2, LDB3, RCAN2
Column: 41421_2019_95_MOESM3_ESM.xlsx-Table_S2_Group_biomarkers_Graph-Cluster_10
Caption: and a small fraction of macrophages (Fig. 7a; Supplementary Fig. S14a, and Supplementary Table **S2**)  Supplementary Table S2

Genes (15): ENPP6, NRG1, MEGF6, CDH11, SMOC1, CGNL1, CHRM3, TMEM108, CEMIP2, BMX, VWF, PLAGL1, RASGEF1B, NRXN3, NPR3
Column: 41421_2019_95_MOESM3_ESM.xlsx-Table_S2_Group_biomarkers_Graph-Cluster_11
Caption: and a small fraction of macrophages (Fig. 7a; Supplementary Fig. S14a, and Supplementary Table **S2**)  Supplementary Table S2

Genes (14): COL8A1, LRP1, DCN, GPC6, HTRA3, KCNT2, TENM3, BICC1, PCDH9, RBMS3, TNXB, FOXP2, C1QTNF7, CFH
Column: 41421_2019_95_MOESM3_ESM.xlsx-Table_S2_Group_biomarkers_Graph-Cluster_12
Caption: and a small fraction of macrophages (Fig. 7a; Supplementary Fig. S14a, and Supplementary Table **S2**)  Supplementary Table S2

Genes (13): CYYR1, PLCB1, SHANK3, RGS5, ADGRF5, USHBP1, CAV1, MEOX2, PECAM1, ERG, ADGRL4, PRKCH, DACH1
Column: 41421_2019_95_MOESM3_ESM.xlsx-Table_S2_Group_biomarkers_Graph-Cluster_13
Caption: and a small fraction of macrophages (Fig. 7a; Supplementary Fig. S14a, and Supplementary Table **S2**)  Supplementary Table S2

Genes (13): TNNI3K, ANK3, MYPN, KBTBD12, ART1, KCNG2, PDE1C, FGF1, LDB3, ERBB4, ACTN2, SPEG, MLIP
Column: 41421_2019_95_MOESM3_ESM.xlsx-Table_S2_Group_biomarkers_Graph-Cluster_14
Caption: and a small fraction of macrophages (Fig. 7a; Supplementary Fig. S14a, and Supplementary Table **S2**)  Supplementary Table S2

Genes (13): PARD6G, SUSD4, RELN, SGSM1, PRKCZ, DTX1, APBA2, SEMA3A, MMRN1, SH3GL3, TC2N, TBX1, TLL1
Column: 41421_2019_95_MOESM3_ESM.xlsx-Table_S2_Group_biomarkers_Graph-Cluster_15
Caption: and a small fraction of macrophages (Fig. 7a; Supplementary Fig. S14a, and Supplementary Table **S2**)  Supplementary Table S2

Paper: PMC6547664
